Source: Rummagene, which extracts columns of genes from supplementary tables. Genes are given as human symbols even where the study used another organism, and not in the table's order.

Genes (54): AGTRAP, ANKHD1, AP2B1, ARHGEF15, BANP, BCL2L13, BEND7, BNIP3, C1orf94, CALCOCO2, CDC42EP1, CEP76, CMTM5, COIL, CREB3, DNPEP, DZIP3, EFHC2, ERLIN1, EXOSC8, FATE1, GORASP1, GPRASP2, GSTA4, KCTD6, LASP1, LDOC1, LNX1, LZTS2, MAGEA6, MAL2, MARCHF5, MDFI, MGAT5B, MIPOL1, MYOG, NECAB2, NUDT21, PBX2, PRDM14, PSMA1, RBPMS, RINT1, SAXO1, SGTA, SH3GLB1, SMAD4, SPAG5, STAT3, TAX1BP1, TCF12, TRIP13, UBQLN1, USHBP1
Column: ppat.1003734.s003.xls-Sheet1-Unnamed_4
Caption: secretome collection, we identified 99 PPIs between 53 Mtb proteins and 63 human proteins (**Dataset S3**)  Y2H interactions between Mtb secretome and human ORFs. (XLS)  Click here for additional data file

Paper: PMC3814348
